Paper: PMC11877844
Gene lists read by software from the paper's tables and supplementary files (Rummagene). Names were converted to human gene symbols, whatever the organism studied; row order is not kept.

Column: 12958_2025_1362_MOESM5_ESM.docx-0-Analysis_Name
Genes (20): ADIPOR1, ALPG, APOA4, ATF1, ATP5MG, CGA, CGB3, COX7C, COXFA4L3, DAD1, FADS2, GCM1, MAST4, NDUFAB1, PHLDB2, PHLDB3, SEC61G, SELENOI, TGFBR3, UBE2D2
